Paper: PMC11788695
Gene lists read by software from the paper's tables and supplementary files (Rummagene). Names were converted to human gene symbols, whatever the organism studied; row order is not kept.

Column: ogs-24247.nxml-Table_1-M2a
Genes (6): CCL17, CCL20, CD163, IL10, IL4, IL6

Column: ogs-24247.nxml-Table_1-M2c
Genes (10): CD14, CD163, CXCL10, CXCL13, CXCL16, IDO1, IL10, LIF, LILRA5, MMP9
